Source: Rummagene, which extracts columns of genes from supplementary tables. Genes are given as human symbols even where the study used another organism, and not in the table's order.

Genes (1375): A2M, ABCC4, ACKR1, ACKR2, ACKR3, ACKR4, ACO1, ACTA1, ACTG1, ACVR1B, ACVR1C, ACVR2A, ACVR2B, ACVRL1, ADA2, ADAR, ADCYAP1R1, ADIPOQ, ADIPOR1, ADIPOR2, ADM, ADM2, ADRB1, ADRB2, ADRM1, AEN, AGER, AGRP, AGT, AGTR1, AGTR2, AHNAK, AIMP1, AKT1, AKT2, AKT3, ALB, AMBN, AMELX, AMH, AMHR2, ANGPT1, ANGPT4, ANGPTL1, ANGPTL2, ANGPTL3, ANGPTL4, ANGPTL5, ANGPTL6, ANGPTL7, ANOS1, ANXA6, AP3B1, APLN, APLNR, APOBEC3A, APOBEC3C, APOBEC3F, APOBEC3G, APOBEC3H, APOD, APOH, APOM, AQP9, AR, ARAF, AREG, ARG2, ARRB1, ARTN, AVP, AVPR1A, AVPR1B, AVPR2, AZGP1, AZU1, B2M, BACH2, BCL10, BCL3, BDNF, BECN1, BID, BIRC5, BLNK, BMP1, BMP10, BMP15, BMP2, BMP3, BMP4, BMP5, BMP6, BMP7, BMP8A, BMP8B, BMPR1A, BMPR1B, BMPR2, BPHL, BPI, BPIFA1, BPIFA2, BPIFA3, BPIFB1, BPIFB2, BPIFB3, BPIFB4, BPIFB6, BPIFC, BRAF, BRD8, BST2, BTC, BTK, C3, C3AR1, C5, C5AR1, C5AR2, C8G, CACYBP, CALCA, CALCB, CALCR, CALCRL, CALR, CAMP, CANX, CARD11, CASP3, CAT, CBL, CBLB, CBLC, CCK, CCL1, CCL11, CCL13, CCL14, CCL15, CCL16, CCL17, CCL18, CCL19, CCL2, CCL20, CCL21, CCL22, CCL23, CCL24, CCL25, CCL26, CCL27, CCL28, CCL3, CCL3L1, CCL3L3, CCL4, CCL4L1, CCL4L2, CCL5, CCL7, CCL8, CCN1, CCN2, CCN3, CCR1, CCR10, CCR3, CCR4, CCR5, CCR6, CCR7, CCR8, CCR9, CCRL2, CD14, CD19, CD1A, CD1B, CD1C, CD1D, CD1E, CD209, CD22, CD244, CD247, CD28, CD320, CD3D, CD3E, CD3G, CD4, CD40, CD40LG, CD48, CD70, CD72, CD74, CD79A, CD79B, CD81, CD86, CD8A, CD8B, CDC42, CDH1, CDK4, CDNF, CELA1, CER1, CETP, CGA, CGB1, CGB2, CGB3, CGB5, CGB7, CGB8, CHGA, CHGB, CHIT1, CHP1, CHP2, CHUK, CIITA, CKLF, CLCF1, CLDN4, CLEC11A, CLEC4M, CMA1, CMKLR1, CMTM1, CMTM2, CMTM3, CMTM4, CMTM5, CMTM6, CMTM7, CMTM8, CNTF, CNTFR, COLEC10, COLEC12, CORT, CR2, CRABP1, CRABP2, CREB1, CRH, CRHR1, CRHR2, CRIM1, CRIPTO, CRIPTO3, CRLF1, CRLF2, CRLF3, CRP, CSF1, CSF1R, CSF2, CSF2RA, CSF2RB, CSF3, CSF3R, CSH1, CSH2, CSHL1, CSK, CSPG5, CSRP1, CST4, CTF1, CTLA4, CTSB, CTSE, CTSG, CTSL, CTSS, CX3CL1, CX3CR1, CXCL1, CXCL10, CXCL11, CXCL12, CXCL13, CXCL14, CXCL16, CXCL17, CXCL2, CXCL3, CXCL5, CXCL6, CXCL8, CXCL9, CXCR1, CXCR2, CXCR3, CXCR4, CXCR5, CXCR6, CYBB, CYLD, CYSLTR1, CYSLTR2, DAXX, DCD, DCK, DDX17, DEFA1, DEFA1B, DEFA3, DEFA4, DEFA5, DEFA6, DEFB1, DEFB103A, DEFB103B, DEFB104A, DEFB104B, DEFB105A, DEFB105B, DEFB106A, DEFB106B, DEFB107A, DEFB107B, DEFB108B, DEFB110, DEFB112, DEFB113, DEFB114, DEFB115, DEFB116, DEFB118, DEFB119, DEFB121, DEFB123, DEFB124, DEFB125, DEFB126, DEFB127, DEFB128, DEFB129, DEFB130A, DEFB130B, DEFB131A, DEFB131B, DEFB132, DEFB134, DEFB135, DEFB136, DEFB4A, DEFB4B, DES, DHX58, DKK1, DLL4, DMBT1, DUOX1, DUOX2, EBI3, ECD, ECPAS, EDN1, EDN2, EDN3, EDNRA, EDNRB, EED, EGF, EGFR, EIF2AK2, ELANE, ELAVL1, ELN, ENDOU, ENG, EPGN, EPO, EPOR, EPPIN, ERAP1, ERAP2, EREG, ESM1, ESR1, ESR2, ESRRA, ESRRB, ESRRG, F2R, F2RL1, FABP12, FABP2, FABP3, FABP4, FABP5, FABP6, FABP7, FABP9, FAM3B, FAM3C, FAM3D, FAS, FASLG, FCER1G, FCGR2B, FCGR3A, FCGR3B, FCGRT, FCN2, FGA, FGF1, FGF10, FGF11, FGF12, FGF13, FGF14, FGF16, FGF17, FGF18, FGF19, FGF2, FGF20, FGF21, FGF22, FGF23, FGF3, FGF4, FGF5, FGF6, FGF7, FGF8, FGF9, FGFR1, FGFR2, FGFR3, FGFR4, FGFRL1, FGR, FIGNL2, FLT1, FLT3, FLT3LG, FLT4, FOS, FPR1, FPR2, FSHB, FSHR, FURIN, FYN, GAL, GALP, GALR2, GALR3, GAST, GBP2, GCG, GCGR, GDF1, GDF10, GDF11, GDF15, GDF2, GDF3, GDF5, GDF6, GDF7, GDF9, GDNF, GFAP, GH1, GH2, GHR, GHRH, GHRHR, GHRL, GHSR, GIP, GIPR, GKN1, GLP1R, GLP2R, GMFB, GMFG, GNAI1, GNLY, GNRH1, GNRH2, GNRHR, GPER1, GPHA2, GPHB5, GPI, GPR17, GPR32, GPR33, GRAP2, GRB2, GREM1, GREM2, GRK2, GRN, GRP, GSK3B, GUCA2A, GZMB, HAMP, HBEGF, HCK, HCST, HDAC1, HDGF, HDGFL3, HFE, HGF, HJV, HLA-A, HLA-B, HLA-C, HLA-DMA, HLA-DMB, HLA-DOA, HLA-DOB, HLA-DPA1, HLA-DPB1, HLA-DQA1, HLA-DQA2, HLA-DQB1, HLA-DRA, HLA-DRB1, HLA-DRB3, HLA-DRB4, HLA-DRB5, HLA-E, HLA-F, HLA-G, HMGB1, HMOX1, HNF4A, HNF4G, HRAS, HRG, HSP90AA1, HSP90AB1, HSPA1A, HSPA1B, HSPA1L, HSPA2, HSPA4, HSPA5, HSPA6, HSPA8, HTN1, HTN3, HTR1A, HTR3A, HTR3B, HTR3C, HTR3D, HTR3E, IAPP, ICAM1, ICAM2, ICOS, IDO1, IFI30, IFIH1, IFITM1, IFNA1, IFNA10, IFNA13, IFNA14, IFNA16, IFNA17, IFNA2, IFNA21, IFNA4, IFNA5, IFNA6, IFNA7, IFNA8, IFNAR1, IFNAR2, IFNB1, IFNE, IFNG, IFNGR1, IFNGR2, IFNK, IFNL1, IFNL2, IFNL3, IFNLR1, IFNW1, IGF1, IGF1R, IGF2, IGF2R, IGH, IGK, IGL, IKBKB, IKBKE, IKBKG, IL10, IL10RA, IL10RB, IL11, IL11RA, IL12A, IL12B, IL12RB1, IL12RB2, IL13, IL13RA1, IL13RA2, IL15, IL15RA, IL16, IL17A, IL17B, IL17C, IL17D, IL17F, IL17RA, IL17RB, IL17RC, IL17RD, IL17RE, IL18, IL18R1, IL18RAP, IL19, IL1A, IL1B, IL1R1, IL1R2, IL1RAP, IL1RN, IL2, IL20, IL20RA, IL20RB, IL21, IL21R, IL22, IL22RA1, IL22RA2, IL23A, IL23R, IL24, IL25, IL26, IL27, IL27RA, IL2RA, IL2RB, IL2RG, IL3, IL31, IL31RA, IL32, IL33, IL33R, IL34, IL36A, IL36B, IL36G, IL36R, IL36RN, IL37, IL38, IL3RA, IL4, IL4R, IL5, IL5RA, IL6, IL6R, IL6ST, IL7, IL7R, IL9, IL9R, ILK, INHA, INHBA, INHBB, INHBC, INHBE, INPP5D, INS, INS-IGF2, INSL3, INSL4, INSL5, INSL6, INSR, IREB2, IRF1, IRF3, IRF5, IRF7, IRF9, ISG15, ISG20, ISG20L2, ITGAL, ITGAV, ITGB2, ITK, JAG1, JAG2, JAK1, JAK2, JUN, JUND, KCNH2, KDR, KIR2DL1, KIR2DL2, KIR2DL3, KIR2DL4, KIR2DL5A, KIR2DS1, KIR2DS3, KIR2DS4, KIR2DS5, KIR3DL1, KIR3DL2, KIR3DL3, KITLG, KL, KLKB1, KLRC1, KLRC2, KLRC3, KLRC4, KLRD1, KLRK1, KNG1, KRAS, LACRT, LALBA, LANCL1, LAT, LBP, LCK, LCN1, LCN10, LCN12, LCN15, LCN2, LCN6, LCN8, LCN9, LCNL1, LCP2, LEAP2, LECT2, LEFTY1, LEFTY2, LEP, LEPR, LGMN, LGR4, LGR5, LGR6, LHB, LHCGR, LIF, LIFR, LILRB3, LIMS1, LMBR1, LMBR1L, LOC102723407, LOC102724971, LPA, LRP1, LRSAM1, LTA, LTB, LTB4R, LTB4R2, LTBP1, LTBP2, LTBP3, LTBP4, LTBR, LTF, LYN, LYZ, MALT1, MANF, MAP2K1, MAP2K2, MAP3K14, MAP3K8, MAPK1, MAPK14, MAPK3, MAPK8, MAPT, MARCO, MASP1, MASP2, MAVS, MBL2, MC1R, MC2R, MC3R, MC4R, MCHR1, MCHR2, MDK, MET, MIA, MICA, MICB, MIF, MLN, MLNR, MMP12, MMP9, MPL, MPO, MR1, MSR1, MSTN, MTNR1A, MTNR1B, MUC4, MUC5AC, MX1, MX2, MYDGF, NAMPT, NCK1, NCK2, NCOR2, NCR1, NCR2, NCR3, NDP, NDRG1, NEDD4, NENF, NEO1, NFAT5, NFATC1, NFATC2, NFATC3, NFATC4, NFKB1, NFKBIA, NFKBIB, NFKBIE, NFKBIZ, NFYA, NFYB, NFYC, NGF, NGFR, NLRX1, NMB, NMBR, NOD1, NOD2, NODAL, NOS1, NOS2, NOX1, NOX3, NOX4, NOX5, NPFF, NPPA, NPPB, NPPC, NPR1, NPR3, NPY, NR0B1, NR0B2, NR1D1, NR1D2, NR1H2, NR1H3, NR1H4, NR1I2, NR1I3, NR2C1, NR2C2, NR2E1, NR2E3, NR2F1, NR2F2, NR2F6, NR3C1, NR3C2, NR4A1, NR4A2, NR4A3, NR5A1, NR5A2, NR6A1, NRAS, NRG1, NRG2, NRG3, NRG4, NRP1, NRP2, NRTN, NTF3, NTF4, NTS, NUDT6, OAS1, OASL, OBP2A, OBP2B, OGFR, OGN, OLR1, OPRD1, OPRK1, OPRL1, OPRM1, ORM1, ORM2, OSGIN1, OSM, OSMR, OSTN, OXT, OXTR, PAEP, PAK1, PAK2, PAK3, PAK4, PAK5, PAK6, PCSK1, PCSK2, PDCD1, PDF, PDGFA, PDGFB, PDGFC, PDGFD, PDGFRA, PDGFRB, PDGFRL, PDIA2, PDIA3, PDK1, PDYN, PENK, PF4, PF4V1, PGC, PGF, PGLYRP1, PGLYRP2, PGLYRP3, PGLYRP4, PGR, PGRMC2, PI15, PI3, PIK3CA, PIK3CB, PIK3CD, PIK3CG, PIK3R1, PIK3R2, PIK3R3, PIK3R5, PLA2G2A, PLAAT4, PLAU, PLAUR, PLCG1, PLCG2, PLSCR1, PLTP, PLXNA1, PLXNA2, PLXNA3, PLXNA4, PLXNB1, PLXNB2, PLXNB3, PLXNC1, PLXND1, PMCH, PML, PMP2, PNOC, POMC, PPARA, PPARD, PPARG, PPBP, PPIA, PPP3CA, PPP3CB, PPP3CC, PPP3R1, PPP3R2, PPP4C, PPY, PRDX1, PRDX2, PRF1, PRKCA, PRKCB, PRKCG, PRKCQ, PRL, PRLH, PRLHR, PRLR, PROC, PROCR, PROK1, PROK2, PRTN3, PSMB8, PSMC1, PSMC2, PSMC3, PSMC4, PSMC5, PSMC6, PSMD1, PSMD10, PSMD11, PSMD13, PSMD14, PSMD2, PSMD3, PSMD4, PSMD5, PSMD6, PSMD7, PSMD8, PSME1, PSME2, PSME3, PSPN, PTAFR, PTGDR, PTGDR2, PTGDS, PTGER1, PTGER2, PTGER3, PTGER4, PTGFR, PTGS2, PTH, PTH1R, PTH2, PTH2R, PTHLH, PTK2, PTK2B, PTN, PTPN11, PTPN6, PTPRC, PTX3, PYY, QRFP, R3HDML, RABEP1, RABEP2, RAC1, RAC2, RAC3, RAET1E, RAET1G, RAET1L, RAF1, RARA, RARB, RARG, RASGRP1, RASGRP3, RBP1, RBP2, RBP4, RBP5, RBP7, REG1A, REG3G, RELA, RELB, RETN, RETNLB, RFX5, RFXANK, RFXAP, RHOA, RIGI, RLN1, RLN2, RLN3, RNASE2, RNASE3, RNASE7, RNASEL, ROBO1, ROBO2, ROBO3, RORA, RORB, RORC, RSAD2, RXFP1, RXFP2, RXFP3, RXRA, RXRB, RXRG, S100A1, S100A10, S100A11, S100A12, S100A13, S100A14, S100A16, S100A2, S100A3, S100A5, S100A6, S100A7, S100A7A, S100A8, S100A9, S100B, S100G, S100P, S100Z, S1PR1, S1PR2, SAA1, SAA2, SBDS, SCG2, SCGB3A1, SCT, SCTR, SDC1, SDC2, SDC3, SDC4, SECTM1, SEM1, SEMA3A, SEMA3B, SEMA3C, SEMA3D, SEMA3E, SEMA3F, SEMA3G, SEMA4A, SEMA4B, SEMA4C, SEMA4D, SEMA4F, SEMA4G, SEMA5A, SEMA5B, SEMA6A, SEMA6B, SEMA6C, SEMA6D, SEMA7A, SEMG1, SEMG2, SEPTIN7, SERPINA3, SERPIND1, SFTPA1, SFTPA2, SFTPD, SH2D1A, SH2D1B, SH3BP2, SHC1, SHC2, SHC3, SHC4, SKIC2, SLC10A2, SLC11A1, SLC22A17, SLC29A3, SLC40A1, SLIT1, SLIT2, SLPI, SLURP1, SOCS1, SOCS3, SOD1, SORT1, SOS1, SOS2, SP1, SPAG11A, SPAG11B, SPINK5, SPP1, SRC, SST, SSTR1, SSTR2, SSTR5, STAB2, STAT1, STAT3, STC1, STC2, STING1, SYK, SYTL1, TAC1, TACR1, TAFA1, TAFA2, TAFA3, TAFA4, TAFA5, TANK, TAP1, TAP2, TAPBP, TAPBPL, TBK1, TCF7L2, TCHHL1, TEC, TEK, TFR2, TFRC, TG, TGFA, TGFB1, TGFB2, TGFB3, TGFBR1, TGFBR2, TGFBR3, THBS1, THPO, THRA, THRB, TIE1, TINAGL1, TK2, TKFC, TLR1, TLR2, TLR3, TLR4, TLR7, TLR8, TMPRSS6, TMSB10, TMSB15A, TMSB15B, TMSB4X, TMSB4Y, TNC, TNF, TNFAIP3, TNFRSF10A, TNFRSF10B, TNFRSF10C, TNFRSF10D, TNFRSF11A, TNFRSF11B, TNFRSF12A, TNFRSF13B, TNFRSF13C, TNFRSF14, TNFRSF17, TNFRSF18, TNFRSF19, TNFRSF1A, TNFRSF1B, TNFRSF21, TNFRSF25, TNFRSF4, TNFRSF6B, TNFRSF8, TNFRSF9, TNFSF10, TNFSF11, TNFSF12, TNFSF13, TNFSF13B, TNFSF14, TNFSF15, TNFSF18, TNFSF4, TNFSF8, TNFSF9, TOR2A, TPM2, TPT1, TRAF3, TRH, TRHR, TRIM22, TRIM27, TRIM5, TRPC4AP, TSHB, TSHR, TSLP, TUBB3, TXK, TXLNA, TYK2, TYMP, TYROBP, UBR1, UBXN1, UCN, UCN2, UCN3, ULBP1, ULBP2, ULBP3, UMODL1, UNC93B1, UTS2, UTS2B, VAV1, VAV2, VAV3, VCAM1, VDR, VEGFA, VEGFB, VEGFC, VEGFD, VGF, VIM, VIP, VIPR1, VIPR2, VTN, WFDC2, WFIKKN1, WNT5A, XCL1, XCL2, XCR1, ZAP70, ZC3HAV1, ZC3HAV1L, ZYX
Column: 795_2024_399_MOESM1_ESM.xlsx-Table_S1-Table_S1_Immune_Related_Genes

Genes (144): ACSS3, ADARB2, ALLC, ANK1, ANKRD1, ANKRD30B, ANO7, AP3B2, ASCL1, ASPG, BECN2, BMP3, C2CD4C, C4B, C7orf33, C7orf57, C8B, C9, CA9, CACNG8, CCDC152, CELA3B, CITED1, CLDN9, CMA1, CNTN3, CPLX2, CTCFL, CYP2A7, CYP2E1, DAND5, DLK1, DLX2, DRC11, EDN2, EPHA8, EXD1, FAM25A, FMO1, FOXD4L5, FSTL5, FTCD, GABRG2, GALNT8, GALNTL6, GCG, GJA3, GP2, GPR149, GSTT2B, GSX1, H2AC17, H2AC7, HIF3A, HLA-DRB5, ID1, IL13, IL9, INSL4, KIF26A, KRT1, KRT38, KRT7, KRT81, KRTAP13-2, KRTAP5-11, LBX1, LCE1B, LCN6, LDHB, LHFPL4, LINGO2, LRP2, LRRC2, LRRC53, LRRC55, LY6L, MAGEB2, MAPT, MC5R, MESP2, MIA, MME, MPV17L, MSLN, MT1H, MUC7, MYH4, NMUR2, NPIPB7, NPY1R, NTSR1, OR1B1, OR52I2, OR52R1, OR7D2, PCDHA11, PGA3, PI3, PLA2G2A, PLPPR1, PON3, PRB1, PRR36, PRSS33, QRFP, RPRML, RTL4, SAMD7, SCGB1D4, SERPINA6, SLC17A4, SLC35F1, SLC38A4, SLITRK4, SMIM33, SOX8, SPATA31F3, SPTSSB, SPX, SST, STATH, SYCE1, TAAR1, TAFA1, TAS2R16, TBCEL-TECTA, TBX20, TDRD15, TEKT4, TEX13B, TIMP4, TNMD, TRHR, TRIM36, TSPOAP1, UCN3, UNC5A, VCX2, VEPH1, WFIKKN1, ZFP57, ZNF415, ZNF726
Column: 795_2024_399_MOESM1_ESM.xlsx-Table_S3-Table_S3_DEGs_between_cluster_1_and_cluster_2_subtypes

Genes (19): BMP3, CMA1, EDN2, GCG, HLA-DRB5, IL13, IL9, INSL4, LCN6, MAPT, MIA, PI3, PLA2G2A, QRFP, SST, TAFA1, TRHR, UCN3, WFIKKN1
Column: 795_2024_399_MOESM1_ESM.xlsx-Table_S4-Table_S4_Immune-related_DEGs

Paper: PMC11543764
